Paper: PMC11806887
Gene lists read by software from the paper's tables and supplementary files (Rummagene). Names were converted to human gene symbols, whatever the organism studied; row order is not kept.

Column: 13024_2024_792_MOESM1_ESM.docx-0-Gene
Genes (11): PTPRD NFIB ZNF184 SDCCAG8 NEK1 MEF2C TENM2 FOXP1 ZNHIT3 RBFOX1 MSRA
